Paper: PMC8268367
Gene lists read by software from the paper's tables and supplementary files (Rummagene). Names were converted to human gene symbols, whatever the organism studied; row order is not kept.

Column: 12885_2021_Article_8517.nxml--Gene
Caption: molecular function (MF), biological process (BP) and cellular component (CC) are summarized in Fig. **3**  List of the PI3K/AKT signaling pathway-related genes associated with TBX5-AS1 expression (r > 0.600, p < 0.001)FGF1THBS1RBL2JAK1FGFR2ITGA10PIK3R5PTENERBB4NGFRCOL4A2FGFR1PPP2R2BFLT4COL4A4PIK3R6
Genes (18): PDGFRB, HGF, PIK3R1, FGF10, ITGA8, TEK, PDGFRA, TNN, GHR, COL6A5, COL6A6, ANGPT1, FGF7, LAMA4, FGF2, ITGA9, LAMA2, GNG2

Column: 12885_2021_Article_8517.nxml--Gene_1
Genes (18): TLR4, ITGA4, VEGFD, CCND2, TNXB, ANGPT4, MAGI2, ITGA1, AKT3, PIK3CG, FLT3, COL6A3, TNR, F2R, VWF, GNG7, IL7R, NTF3

Column: 12885_2021_Article_8517.nxml--Gene_2
Genes (16): PTEN, RBL2, JAK1, PPP2R2B, FGFR1, COL4A4, PIK3R6, THBS1, ITGA10, ERBB4, NGFR, FGFR2, COL4A2, FGF1, PIK3R5, FLT4

Column: 12885_2021_8517_MOESM1_ESM.docx-1-Target
Caption: cut-off of < 0.05 were extracted as survival-related eRNAs in LUAD. A total of **1**  Additional file 1: Table S1. List of 174 survival-related eRNAs in lung adenocarcinoma. Table S2. List of the 76 eRNAs with a significant correlation with their target gene in lung adenocarcinoma. Table S3. List of the 26 types of tumours associated with TBX5-AS1 and TBX5
Genes (65): A2M, CHKA, LPCAT1, MGAT4A, GIMAP8, CDH26, RBM11, PAPSS2, HOXD1, B3GAT1, PRDM16, APOBEC3D, SPI1, DKK1, GAS1, GIMAP4, SLC5A9, ENPP4, MS4A6A, IFNG, HOXD3, FBXO16, SLC1A3, MTUS1, CD69, PITX1, WT1, SLC2A1, RCAN2, GIMAP6, LRRC8C, CELF2, TBX5, RNF19A, B3GALT2, HMGA2, CDK6, CHRNA1, IRX5, ENPP5, SOX2, FOXA2, TIA1, TCF20, SLCO2B1, EFNB2, APOBEC3G, SART1, NBPF1, THBS2, ASPRV1, APOBEC3F, ZNF563, PRR15, MEIS1, GIMAP7, APOBEC3H, NAA11, ASAH1, SIX3, OLFM1, PZP, CNN3, FZD6, APOBEC3C
